Paper: PMC11397205
Source: Rummagene, which extracts columns of genes from supplementary tables. Genes are given as human symbols even where the study used another organism, and not in the table's order.

Column: molecules-29-04080.nxml-Table_1-Gene
Genes (9): BAAT CYP27A1 CYP7A1 CYP7B1 CYP8B1 GAPDH NR1H4 NR5A2 SLC27A5
